Paper: PMC9160290
Source: Rummagene, which extracts columns of genes from supplementary tables. Genes are given as human symbols even where the study used another organism, and not in the table's order.

Column: mmc1.docx-0-Gene_Name
Caption: Multimedia component 1
Genes (5): COL2A1 GAPDH CDH5 RUNX2 COL1A1
